Gene lists read by software from the paper's tables and supplementary files (Rummagene). Names were converted to human gene symbols, whatever the organism studied; row order is not kept.

Genes (7): ANKFN1, CEP72, DISC1, KNDC1, OTOGL, SESN3, WT1
Column: pnas.2116427118.sd03.xlsx-139406-gene_name

Genes (15): BAIAP3, C2orf78, FLT3, GTF2IRD1, HERC1, LTBR, MAMDC4, MUC5B, NAT10, NPM1, PLPP2, PPP1R10, STAG2, WDR1, ZBTB7A
Column: pnas.2116427118.sd03.xlsx-334228-gene_name

Genes (5): IFT122, NPM1, PIEZO2, PLA2G2E, SLC44A4
Column: pnas.2116427118.sd03.xlsx-627523-gene_name

Genes (15): ADAM19, AMDHD2, DNMT3A, IQCB1, KIF5A, KRAS, LHX9, NPM1, NUP107, PCNX3, PTPN11, SAMD7, SLC22A12, SMC3, TMPRSS11F
Column: pnas.2116427118.sd03.xlsx-759361-gene_name

Genes (10): ANKRD26, BABAM1, CDC42, CEP170, IDH1, INPP4B, LTA4H, NRAS, PCDHA6, SLC43A3
Column: pnas.2116427118.sd03.xlsx-807970-gene_name

Genes (7): AGO3, EIF4E1B, FRAS1, GRXCR1, NFE2, NPM1, TCHH
Column: pnas.2116427118.sd03.xlsx-854862-gene_name

Genes (18): ADCY2, BAZ2A, CSAD, DNMT3A, EIF3L, EPHA3, FASN, GAS6, GATA4, IRS2, MYH14, MYO15B, NECAB3, NPM1, PIWIL1, PTGFR, SALL4, WT1
Column: pnas.2116427118.sd03.xlsx-868442-gene_name

Genes (10): BAHCC1, CHRM4, CNPY2, COL5A1, KRT1, MERTK, NEB, NPM1, NRAS, PTPRM
Column: pnas.2116427118.sd03.xlsx-964973-gene_name

Genes (538): ABCA3, ABCA4, ABCB11, ABCG4, ABL1, ACAN, ACSM2B, ACSS3, ADAM19, ADAM22, ADCY10, ADGRB1, AGBL1, AGTR2, AGXT, AHCYL1, AK7, AKAP6, ALDH16A1, ALKBH8, AMPH, ANKFN1, ANKRD2, ANKRD26, ANKRD30BL, ANO4, AP1G2, ARC, ARHGAP32, ARHGAP5, ARID2, ARSF, ASIC1, ASS1, ASTN1, ATG14, ATM, ATP10B, ATP2B2, ATRNL1, ATXN7L1, BACH2, BAHCC1, BCKDHA, BCOR, BCORL1, BMP10, BMP5, BOD1L1, BRCC3, BRINP2, BRPF1, C1QC, C1QL4, C2orf78, C5, C9orf43, CACNA1B, CACNA1E, CACNA2D4, CAMK1G, CAMTA1, CAND1, CAPN6, CAPRIN2, CARD8, CBFB, CCDC32, CCKAR, CCL16, CCNG2, CDC42, CDH23, CDK5RAP2, CEBPA, CEP170, CERK, CFAP77, CFHR2, CFLAR, CHRM4, CHRNB2, CILP2, CLASP2, CLDN34, CNOT12, CNPY2, CNTN5, CNTN6, CNTNAP4, COL12A1, COL7A1, CPAMD8, CPEB1, CRYBB3, CSAD, CSF3R, CSMD1, CSMD3, CTCF, CTSZ, CYB5D2, CYBRD1, CYP2C19, CYP2D6, CYP2W1, DAAM1, DAAM2, DAXX, DCAF1, DCAF5, DCAF8, DCDC2B, DCSTAMP, DEFB118, DENND2A, DHX32, DIP2C, DISC1, DMBT1, DNAH6, DNAJC7, DNASE2B, DNM2, DNMT3A, DNMT3B, DOCK5, DPF2, DSG2, DUOXA2, E2F8, EED, EIF2AK4, ELANE, ELF4, ELK3, ELN, ENDOU, ENPEP, EP300, EPHA10, EPHA2, EPHA3, EPHB3, ERBB3, ERC2, ERICH5, ESRRG, ETV6, FAIM2, FAM186A, FAM227A, FAM47A, FAM89B, FASN, FBXO30, FCAMR, FFAR1, FGF8, FHAD1, FKBP11, FLT1, FLT3, FOXP1, FRAS1, FREM2, FRMD3, FRMD8, FYB2, FZD1, GABBR1, GABRR1, GAS6, GAS7, GATA2, GATA3, GATA4, GATA5, GDF5, GLI1, GLUD2, GNAI2, GOLGA6L2, GPM6A, GPR149, GPR4, GPRC6A, GRAP2, GREB1L, GRK7, GRM3, GRM6, GRXCR1, GSE1, GTF2IRD1, GTF3A, GUCY2D, GXYLT1, HCFC2, HEATR4, HECW1, HELZ2, HERC1, HIP1, HOXA3, HPS5, HSPA4, HTATIP2, IDH1, IDH2, IFT122, IGF2R, IGFBP4, IGSF5, IKBKB, IKZF4, IL31RA, ILKAP, IMPG2, INAVA, IRS2, JAK2, KANK1, KANSL1, KCNE4, KCNH2, KCNJ6, KCNK10, KCNK13, KCNT1, KCNT2, KDR, KHDC1L, KIAA1217, KIF26B, KIT, KLHDC4, KLHL12, KLHL4, KLRK1, KMT2B, KMT2D, KNDC1, KPRP, KRAS, KSR2, LAMC1, LARS1, LCE1B, LCN15, LDLRAD3, LGSN, LHX9, LIN28B, LRAT, LRFN3, LTA4H, LTBR, MACROD1, MALRD1, MAMDC4, MAP1B, MAP1LC3B2, MAPK1, MAPK9, MAPRE3, MEA1, MED24, MGAT4C, MPO, MT-CO1, MT-ND4, MTMR3, MTMR8, MUC16, MUC5B, MYC, MYEOV, MYH1, MYH14, MYH2, MYH6, NAP1L4, NAPSA, NAT10, NAV1, NBAS, NCAN, NCOA7, NDNF, NEB, NECAB3, NEFH, NEK11, NELL1, NF1, NFE2, NHLRC2, NIN, NINL, NMNAT2, NMRAL1, NONO, NOTCH1, NOTCH2, NPM1, NRAS, NRK, NTRK1, NTRK3, NTSR2, NUDT1, NUMA1, NUP155, NUP214, OGDHL, OLFML3, OPN5, OR1C1, OR51I1, OR52B4, OR5AS1, OR5K3, OR6A2, OTOGL, OTUD6A, P4HTM, PAFAH2, PAMR1, PARM1, PARP3, PARP4, PARP6, PAX2, PAX3, PCDH15, PCDH7, PCDHA1, PCDHA3, PCDHA6, PCDHB12, PCDHGA2, PCDHGB1, PCNT, PCNX3, PHC3, PHF6, PIAS3, PIEZO2, PIK3IP1, PIP4P2, PITPNM3, PIWIL1, PKD2L1, PKP4, PLA2G2E, PLA2G4C, PLA2G4D, PLEKHG4, PLXNA3, POLI, POLR1C, PON1, POU5F1B, PPIC, PPM1B, PPP1R10, PPP1R3A, PPP2R2C, PRAME, PRDM16, PRDM2, PRKDC, PRP4K, PRSS27, PRSS3, PSD3, PSIP1, PTGFR, PTPN11, PTPRN2, PTPRS, PTPRT, RAD21, RALGAPA2, RAP1GDS1, RBM44, RERE, RFC3, RGPD4, RGS7, RHBDF2, RIPOR1, RNF157, RPS3A, RREB1, RSPO2, RUNX1, RUNX1T1, SACK1D, SACS, SALL3, SALL4, SAMD7, SAP130, SAXO2, SCG2, SCUBE2, SEC24B, SELENBP1, SEMA6D, SEPTIN4, SESN3, SETBP1, SETD2, SF3B1, SGK3, SH3RF2, SH3TC2, SHANK1, SHANK2, SHC1, SHROOM2, SI, SLC12A3, SLC12A8, SLC1A1, SLC22A12, SLC27A6, SLC39A5, SLC43A3, SLC44A4, SLC4A7, SLC9C2, SLC9D1, SMC1A, SMC3, SOHLH1, SOS1, SOX18, SP8, SPATA31D1, SPESP1, SPMAP2L, SPOCD1, SPSB1, SPTBN2, SRRM1, SRSF2, STAG2, STC2, STEAP2, SUZ12, SV2A, SV2C, SYNE3, TACR3, TAF3, TANC2, TAS1R1, TBX18, TCF20, TET1, TET2, TGFBI, TGM6, THRAP3, TIMM17B, TM6SF1, TMEM134, TMEM144, TMEM151B, TMEM259, TMEM74, TMTC2, TNIK, TNNC2, TONSL, TPSAB1, TRAPPC6B, TRIM67, TRPM3, TRPM4, TRPM7, TRPM8, TSHZ2, TSKU, TSPAN4, TSPYL5, TTC1, TTC17, TTN, TXNDC11, U2AF1, U2AF2, UBE2R2, UNC45A, USH2A, USP34, USP36, USP9X, VIT, VMA12, VPS13B, VPS13C, VPS28, VSTM4, WAC, WDR1, WDR5B, WEE1, WNK4, WT1, XIRP1, XRCC3, YY2, ZACN, ZAN, ZBTB4, ZBTB7A, ZC3H18, ZDBF2, ZDHHC13, ZFHX2, ZFHX3, ZFHX4, ZNF254, ZNF276, ZNF347, ZNF420, ZNF491, ZNF626, ZNF677, ZNF687, ZNF74, ZNF75D, ZNF831, ZRSR2
Column: pnas.2116427118.sd02.xlsx-mutations_2021_02_24-gene

Genes (714): ABCC1, ABO, ABRACL, ACE, ACVR1, ACVR2B, ADAM19, ADAM23, ADGRE1, ADI1, ADNP, AFDN, AGO2, AHR, AIM2, AIRE, AKAP1, ALDH3B1, ALOX5, AMFR, AMN1, ANGPT1, ANGPT2, ANK1, ANK3, ANKRD13A, ANKRD16, ANKRD55, ANKS1B, AP1S2, AP3M2, AQP3, ARHGEF40, ARHGEF5, ASPHD2, ATP6V1E2, ATPAF1, AXIN2, B3GALT2, B3GALT6, B3GNT9, BAG3, BAHCC1, BAIAP2L1, BAMBI, BATF3, BCL2, BCL3, BCL7C, BEND4, BEX3, BFSP2, BIK, BIRC3, BOD1, BRD7, BRI3, BTBD6, BTLA, C11orf68, C14orf132, C16orf54, C17orf67, C19orf33, C1QTNF4, C1orf115, C2CD2L, C2CD4D, C5orf34, CAB39, CACNA1I, CAMSAP2, CAPG, CARMIL2, CARS2, CASK, CASR, CAVIN1, CAVIN2, CBFB, CBX7, CCDC167, CCDC61, CCDC92, CCL20, CCNG2, CCNQ, CCR10, CCR2, CCR3, CCR4, CCR6, CCR8, CD109, CD177, CD200R1, CD28, CD4, CD40LG, CD59, CD70, CD80, CD82, CDC14A, CDC34, CDC42BPA, CDC42BPB, CDK2AP1, CDKN2B, CDO1, CEACAM4, CENPM, CEP19, CERK, CFAP36, CFAP54, CFH, CFP, CHCHD4, CHDH, CHN1, CHST15, CIB2, CISH, CITED4, CLIC5, CLMP, CLNS1A, CMC4, CMPK1, CMTM6, CMTM7, CMTM8, CNOT11, CNTNAP1, COL4A5, COL5A3, COPRS, CORO2A, COTL1, CPNE5, CPNE7, CPOX, CRACDL, CREBL2, CRIP1, CRK, CRLS1, CTAG2, CTCF, CTSA, CTSB, CTSH, CTSL, CTSZ, CTU1, CXCR5, CYB561, CYLD, CYP27B1, CYP4F12, DAB1, DACT1, DBP, DCAF15, DEAF1, DENND10, DERL3, DEXI, DGAT1, DNAJB2, DNAJC21, DNLZ, DNPH1, DPCD, DPP4, DRC8, DST, DTX1, DUSP16, DUSP18, EBPL, ECI1, EDA, EDN3, EEF1A2, EEF1AKMT3, EEF1AKMT4, EEIG2, EEPD1, EGLN3, EI24, EIF4E3, ELK3, ELOVL4, EMILIN2, ENDOG, ENKD1, ENTPD1, EPHA4, EPHB3, EPM2A, ERN1, ERO1A, ESPN, ESR1, ETV6, EVA1B, EXOSC6, EXT1, F5, F8A3, FAAH2, FAF1, FAM107B, FAM184A, FAM241A, FAM89A, FAM89B, FANCE, FANK1, FAS, FBLN5, FBLN7, FBXL16, FBXL3, FBXL6, FBXL8, FBXO10, FBXW9, FIZ1, FLVCR1, FMN1, FNDC10, FOS, FOXB1, FOXO1, FOXP3, FRY, FSD1L, FUT7, FXYD1, FXYD5, FXYD7, GABBR1, GADD45G, GALNT12, GATA3, GATD3, GDF7, GDPD5, GGT1, GIPC1, GLRX5, GNA15, GOLGA7B, GPN3, GPR135, GPR146, GPR15, GPR150, GPR160, GPR171, GPR183, GPR25, GPRC5B, GREM2, GRIA3, GRK6, GTPBP6, H1-10, H4C15, HABP4, HACD1, HAPLN3, HAUS7, HBEGF, HCN2, HDGFL2, HEBP2, HLF, HNRNPLL, HPCAL4, HRAS, HRH4, HSD11B1, HSF4, HTR6, HYAL3, ICAM2, ICOS, ICOSLG, IFI27, IFNGR2, IFT70A, IGFBP3, IGFBP4, IGFL2, IGLL1, IGLL5, IKZF4, IL11RA, IL2, IL22, IL23A, IL2RA, IL4I1, IL6R, IL7, IL7R, IL9R, IMPA2, INAVA, INF2, IRF2BP1, ISM1, ITGA2, JAG1, JCHAIN, JMJD8, KALRN, KCNA2, KCNK6, KCNN4, KCNQ1, KCTD15, KCTD17, KDM1A, KDSR, KIAA0040, KIF1C, KIF26A, KIF5C, KLF2, KLF6, KLF8, KLHL2, KMO, KRT1, LACTB, LAPTM4B, LARGE2, LDHB, LDOC1, LENG9, LGALS3, LGMN, LIAT1, LIMS1, LIMS2, LKAAEAR1, LOXL1, LPAR3, LPAR6, LPO, LRFN4, LRIG1, LRP11, LRRC56, LRRC8B, LSM11, LSR, LST1, LTA, LTB, LTC4S, LTK, LY96, LYL1, LYSMD4, MAFG, MAGI3, MAL, MALT1, MAMDC2, MAP1A, MAP2K2, MAP3K1, MAP3K7CL, MAP4K3, MAPK11, MAPK3, MARCHF2, MARCHF9, MAST4, MATN2, MB21D2, MBOAT7, MCF2L2, MCOLN3, MDFIC, MEOX1, METTL24, METTL27, MFHAS1, MGAT5, MICALL1, MID1IP1, MINDY1, MMRN1, MORC4, MORN4, MOSMO, MRGBP, MSRB2, MT3, MTA1, MTHFD1L, MUC1, MXI1, MYC, MYCN, MYO18B, MZB1, MZT2A, MZT2B, NBL1, NCF4, NCK2, NEFL, NENF, NETO2, NFE2L3, NFKB1, NFS1, NICOL1, NIPA1, NKX2-3, NLN, NMU, NOL3, NPDC1, NPIPB2, NR1D1, NR1D2, NR2F6, NSA2, NSG1, NT5M, NTN4, NTNG2, NUDT3, NUP62CL, OPN3, ORAI1, OSBPL1A, OSM, P2RX5, PAG1, PAICS, PANK1, PARVB, PASK, PAXBP1, PDCD1LG2, PDCD7, PDE9A, PDXP, PELI3, PERP, PF4, PFKM, PGAM5, PGP, PHACTR2, PHLDA2, PHLDA3, PI16, PIM1, PIM2, PINK1, PIP5K1B, PKIA, PKP2, PLA2G4C, PLD6, PLEKHA7, PLEKHG5, PLEKHN1, PLP2, PLSCR3, POFUT3, POLR2J3, POU3F1, PPBP, PPP1R14B, PPP1R35, PPP1R3F, PPP2R2D, PPP3CB, PRDX1, PRDX3, PRKCA, PRR29, PTEN, PTGDR2, PTGER2, PTGFRN, PTP4A3, PTPN13, PUDP, PXDC1, PXMP2, PYCR1, RAB12, RAB22A, RABL6, RAC3, RAD51, RADX, RASA4B, RASSF3, RASSF6, RBM15B, RCC1L, REEP3, REM2, RETREG1, REXO2, RFESD, RFK, RFNG, RFPL2, RGCC, RGPD3, RGS16, RGS18, RNASE6, RNASET2, RNF214, RNF220, RORC, RPS4X, RRAGD, RRAS, RTKN2, S100A11, S1PR4, SCART1, SCN9A, SCYL3, SDC4, SDR42E2, SECTM1, SELENON, SELL, SELP, SEMA3G, SEMA5A, SET, SFT2D3, SGCB, SGK1, SGPP2, SH3BP4, SIAH2, SIGMAR1, SLAIN1, SLAMF1, SLC25A29, SLC26A4, SLC35D2, SLC35F2, SLC35F3, SLC35G1, SLC38A7, SLC40A1, SLC44A3, SLC5A10, SLC71A2, SLC9A7, SLCO3A1, SMAD1, SMAP2, SMCO4, SMIM33, SNED1, SNTA1, SNTG2, SOCS1, SOCS2, SOCS3, SOWAHC, SPAG4, SPON1, SPPL3, SPSB1, SPSB2, SRM, SRRD, SRSF9, ST8SIA1, STK24, STON1, STRBP, STT3B, STX2, SUCNR1, SUSD3, SUSD4, SYNPO2, TAB2, TAF10, TAF4B, TAFA2, TAGAP, TAGLN2, TBC1D9, TBL2, TCF7, TEKTIP1, TESMIN, TFDP1, THAP11, THY1, TIAM1, TIFA, TIMP1, TJP2, TLCD2, TLCD5, TLNRD1, TLR1, TLR5, TM9SF3, TMEM102, TMEM123, TMEM14C, TMEM156, TMEM169, TMEM200A, TMEM203, TMEM204, TMEM231, TMEM238, TMEM250, TMEM259, TMEM38A, TMEM45B, TMEM60, TMEM65, TMEM67, TNFAIP8, TNFRSF25, TNFRSF4, TNFSF10, TNFSF12, TNFSF13B, TPBG, TRADD, TRAT1, TRIB2, TRIM2, TRIM28, TRIM46, TRIM47, TRIQK, TRPC1, TSHZ2, TSKS, TSPAN15, TSPAN18, TSR3, TTC39C, TTC9, TTLL11, TXNDC5, TXNL4A, UBALD2, UBE2S, UBL3, UFSP1, UGCG, UNC93B1, URI1, USP10, UTS2, VEGFB, VIM, VIPR1, VSIG1, WDR31, WDR86, WNT10A, WNT7A, WRNIP1, XKR6, YEATS4, YPEL3, YRDC, YWHAH, ZBTB22, ZBTB34, ZC2HC1A, ZDHHC2, ZFPM1, ZG16B, ZMYND19, ZNF175, ZNF208, ZNF285, ZNF414, ZNF462, ZNF524, ZNF547, ZNF579, ZNF584, ZNF688, ZNF862, ZNRF1, ZNRF2, ZNRF3, ZP1, ZSWIM3
Column: pnas.2116427118.sd08.xlsx-Sheet1-Cluster_1

Genes (1183): ABCA3, ABCB10, ABCG1, ABHD17A, ABHD17C, ABHD6, ABI3, ACOT4, ACTA2, ACTL10, ADAM12, ADAMTS1, ADAMTS6, ADAMTSL4, ADAMTSL5, ADAP1, ADO, ADRB2, AFMID, AGAP1, AGFG2, AGPAT2, AGTRAP, AHCYL2, AIM2, AJM1, AK6, AK9, ALOX5AP, ALS2, AMIGO2, ANKRD11, ANKRD16, ANKRD34A, ANKRD37, ANKRD50, ANTKMT, ANXA4, AP1S3, AP3D1, APMAP, APOBEC3C, APOBEC3D, APOBEC3F, APOBEC3G, APOBEC3H, APOL2, ARF6, ARHGAP18, ARHGAP26, ARL1, ARL14EPL, ARL8A, ARMC10, ARPC4-TTLL3, ARPC5L, ASB2, ASPHD2, ATF3, ATG101, ATG4D, ATP13A2, ATP1A3, ATPAF1, AUTS2, B3GALT2, B3GALT6, B3GAT1, B3GNT8, B4GALT3, B4GALT5, B4GALT6, BATF, BAX, BBC3, BCAP29, BCL2L1, BCL7C, BFSP1, BIK, BLOC1S3, BMP1, BMPR1A, BOD1, BORCS6, BPNT1, BPNT2, BRD7, BRI3, BRI3BP, BRIP1, BRK1, BSPRY, BTBD6, BTNL9, BUB3, C11orf68, C11orf71, C12orf75, C14orf119, C17orf58, C19orf12, C19orf73, C1QA, C1orf122, C1orf198, C1orf21, C1orf216, C1orf53, C21orf91, C2CD2L, C3AR1, C4orf46, C6orf132, C8orf82, C8orf88, CAB39, CACNA2D2, CACNA2D4, CADM1, CALHM2, CALY, CAMK2N1, CAPN10, CARD16, CARHSP1, CARS2, CASK, CASP1, CASP4, CASP7, CAVIN2, CBFB, CCDC102A, CCDC107, CCDC120, CCDC122, CCDC24, CCDC3, CCDC32, CCDC71L, CCDC88C, CCDC90B, CCDC92, CCL23, CCL3, CCL3L1, CCL4, CCL4L2, CCL5, CCNA1, CCNG2, CCNQ, CCR1, CCR2, CCR5, CD101, CD2, CD244, CD320, CD58, CD70, CD74, CD81, CD8A, CD8B2, CDC34, CDC42EP3, CDH2, CDHR1, CDK2AP1, CDK2AP2, CDK5, CDKN1C, CDKN2A, CDKN2B, CDKN2C, CDYL, CEBPA, CEBPB, CEBPD, CERK, CFAP119, CFAP184, CFH, CHAC2, CHCHD1, CHMP4B, CHN2, CHPT1, CHRNA1, CHST10, CHST11, CHST12, CHST14, CHSY1, CISD3, CITED2, CIZ1, CKB, CKLF, CLCF1, CLEC2B, CLIC1, CLK2, CLTB, CLU, CLUH, CMC1, CMTM3, CNOT11, CNR2, COA3, COA6, COL6A2, COLQ, COMMD7, COPRS, COPZ2, COX17, COXFA4L3, CPLANE2, CPNE2, CRADD, CRK, CRLS1, CRTAM, CRYZ, CSK, CSNK1E, CST7, CSTB, CTBP1, CTCF, CTDSP1, CTSC, CTSW, CTSZ, CTU1, CUL3, CXCR3, CXCR6, CYB561, CYB5A, CYBA, CYBRD1, CYP4F22, CYSTM1, CYTH3, CYYR1, DAPK2, DAZAP1, DBI, DBP, DCAF15, DDAH2, DDIT4L, DEAF1, DEFB1, DEMA1, DEXI, DGAT1, DGKZ, DHRS11, DISP1, DKK3, DLG4, DMKN, DMWD, DNAAF2, DNAAF4, DNAAF5, DNAI3, DNAJB2, DNAJC1, DNAJC21, DNAJC5, DNAJC6, DNLZ, DOHH, DOK1, DOK3, DPCD, DPY19L1, DPY30, DRAXIN, DSC2, DUSP1, DUSP14, DUSP5, DYNLL1, DYNLL2, DYRK1B, E2F4, ECI1, EDARADD, EDDM13, EEF1AKMT4, EFHD2, EFNA3, EGFL7, EGLN1, EI24, EIF4E3, EIF4EBP1, EIF4G3, ELAVL1, ELOVL4, EMC8, EMILIN2, EML6, ENDOG, EOMES, EPDR1, EPHX4, EREG, ERGIC1, ERMP1, ERN1, ERO1A, ESM1, ETS2, ETV1, EVA1B, EVA1C, EVI2A, EXOSC6, F2RL2, F8, F8A3, FABP5, FADS3, FAF1, FAM110B, FAM131B, FAM3C, FAM43A, FAM89A, FAM89B, FANCA, FANCE, FANCL, FASLG, FBH1, FBXL6, FBXO46, FBXO48, FCGR3B, FCRL6, FCRLB, FDX1, FGFR1OP2, FHL2, FHL3, FITM1, FKBP1B, FKBPL, FLACC1, FLT4, FN3KRP, FOXA3, FOXD1, FOXD2, FRAT1, FRAT2, FUT4, FXR2, GAB3, GABARAPL2, GALK1, GALNT10, GATA6, GATAD1, GATD3, GBA2, GBP5, GCH1, GCLC, GEMIN2, GEMIN7, GFI1, GGT1, GIMAP4, GIMAP6, GIPC1, GLCCI1, GLIPR2, GLIS1, GLRX, GLRX5, GLTP, GLUL, GML, GNAI2, GNAO1, GNB2, GNG11, GNGT2, GNLY, GNPDA1, GOLPH3, GPAT2, GPATCH11, GPKOW, GPR137B, GPR141, GPR171, GPR18, GPR65, GPR68, GRAMD1A, GRK6, GSC, GSKIP, GSTA4, GSX1, GTPBP6, GTSF1, GYG1, GZMA, GZMH, GZMK, H1-10, H2AC19, H2AC25, H2BC18, H4C15, H4C2, HCRT, HCST, HDAC11, HDGF, HDGFL2, HDX, HEATR3, HEBP2, HEXIM2, HFE, HGH1, HHEX, HIC1, HIGD2B, HLA-DMA, HLA-DMB, HLA-DPA1, HLA-DPB1, HLA-DQA1, HLA-DQA2, HLA-DQB2, HLA-DRA, HLA-DRB1, HLA-G, HMCES, HMGN4, HNRNPAB, HNRNPF, HNRNPL, HOPX, HOXA1, HOXA10, HOXC4, HOXC5, HPGD, HRAS, HSBP1, HSPA1A, HSPA2, HYAL2, HYLS1, IBA57, ICMT, ID1, ID2, IER3IP1, IER5, IER5L, IFFO2, IFI27L2, IFNG, IFNL1, IFT22, IFT46, IGFBP3, IGFBP4, IGLL1, IKBIP, IKZF3, IL10, IL15, IL15RA, IL17RC, IL23R, IL32, IL4I1, IL5RA, IMPA2, INAFM2, ING1, INO80C, INPP1, INPP5A, INTS6, IQGAP2, IQUB, IRF2BP1, ISL2, ISOC1, ITGB1BP1, ITPK1, ITPKC, ITPRIPL1, ITSN1, JAKMIP1, JAKMIP2, JMJD8, JPT1, JSRP1, JUN, KANK3, KCMF1, KCNE3, KCNE5, KCNMB3, KCNQ3, KCTD6, KDM1A, KEAP1, KHDC1, KIAA0930, KIAA1671, KIAA2013, KIF1C, KIF21A, KIF21B, KIF3B, KIR2DL3, KIR3DL1, KIR3DL2, KLF2, KLHL17, KLHL26, KLHL31, KLHL4, KLRB1, KLRC1, KLRD1, KLRG1, KMO, KNSTRN, LAG3, LANCL3, LBX2, LFNG, LLGL2, LMNB2, LMO4, LMTK3, LPAR5, LPCAT1, LRFN1, LRFN2, LRFN3, LRRC37A3, LRRC63, LRRC8A, LSM10, LTK, LYAR, LYG1, LYSET, LYSMD2, LZTS1, MACC1, MAFG, MAML1, MAP1LC3A, MAP2K2, MAP2K4, MAP3K13, MAP3K20, MAPK1, MAPT, MARCHF10, MARCHF2, MARCHF9, MARK2, MARK4, MATK, MBLAC1, MBOAT1, MBOAT7, MCOLN2, ME1, MED11, MED20, MELTF, MEN1, MESP1, METRN, METTL18, MFSD12, MFSD2A, MIA, MICAL2, MICALL1, MIF4GD, MISP3, MKNK2, MMP15, MORC4, MOSMO, MPIG6B, MPLKIP, MPST, MRGBP, MRPL10, MRPL18, MRPL36, MRPL46, MRPS23, MS4A1, MSANTD2, MSC, MSRB2, MT1E, MT1F, MT1X, MT2A, MXRA7, MYBL1, MYBPC2, MYCBP, MYL12A, MYL12B, MYLIP, MYO18A, MYO1D, MYO3B, MYOM1, MZT2B, NACC2, NADK, NADK2, NANOS3, NAPB, NAT14, NCEH1, NCR3, NDFIP2, NDUFA8, NDUFAF4, NDUFB3, NECTIN3, NEK10, NEK7, NELFB, NENF, NEO1, NFE2L3, NFYB, NGFR, NHERF2, NICOL1, NINJ2, NIPA1, NKG7, NLRP2, NMB, NMI, NOP10, NPHP1, NRG2, NRGN, NSMCE3, NSMF, NT5DC2, NT5M, NTN4, NTRK1, NUDT3, NUGGC, OAF, OASL, ODC1, OGFRL1, OPN3, ORAI1, ORAI3, P2RY11, P2RY14, PACRGL, PACS2, PAGE5, PAK6, PALD1, PAM, PANO1, PAOX, PARD6A, PATL2, PBX4, PCBP1, PCDH1, PCDHGA10, PCDHGB6, PCGF1, PCID2, PCSK1N, PCYT2, PDCD1, PDCD10, PDCD7, PDE5A, PDGFB, PDGFRB, PDIA6, PDLIM1, PDRG1, PDS5A, PDXK, PDXP, PERP, PGAM5, PGBD2, PGLYRP2, PGP, PHC2, PHF23, PHLDA1, PHLDA3, PHTF1, PI4K2A, PIF1, PIGBOS1, PIGV, PIK3R3, PINK1, PINLYP, PIP4K2C, PITPNC1, PITPNM1, PKN3, PLA2G4C, PLAAT3, PLCB1, PLCB3, PLEK, PLEKHA3, PLEKHA5, PLEKHG1, PLGLB2, PLOD1, PLPP2, PLS3, PLSCR1, PM20D1, PNP, POC1B-GALNT4, PODXL, POLR1G, POLR2K, POMC, POMGNT2, PON2, POP7, PPBP, PPFIA1, PPIAL4G, PPIF, PPIL1, PPP1R14B, PPP1R18, PPP1R2C, PPP1R35, PPP2R2B, PPP2R2D, PPP2R5A, PPP2R5B, PPP3CB, PPP3R1, PRDM1, PRF1, PRICKLE1, PRKAR2B, PRKCB, PRKCZ, PRKRIP1, PROB1, PROX2, PRR36, PRR5, PRR5L, PRRG2, PRSS16, PRSS21, PRXL2C, PSMA5, PSMB9, PSMD10, PSRC1, PSTPIP1, PTDSS2, PTEN, PTGDR, PTGDS, PTGER2, PTMS, PTP4A2, PTPN18, PTPRCAP, PTRH1, PTTG1, PUDP, PUS7, PXMP2, PYCARD, RAB11FIP5, RAB22A, RAB27A, RAB28, RAB29, RAB2B, RAB32, RAB40C, RAB6B, RAB9A, RABL6, RALBP1, RAP2A, RASGEF1A, RASGRP3, RBFOX2, RBM15B, RBM38, RBMS2, RCAN1, RCAN2, RCC1L, RCN1, RDX, REEP5, REPIN1, RETREG2, RFNG, RFXAP, RGS17, RHBDF2, RHOB, RHOBTB3, RHOQ, RHOU, RILP, RLN2, RMND5A, RNF130, RNF167, RNF169, RNF187, RNF220, RNF25, RNF5, RNPEPL1, ROPN1L, RORC, RPP25, RPP25L, RPS26, RRAGC, RRAS2, RTN4R, RTP4, RUFY1, RUMY1, RUNDC3B, RWDD2B, RYK, RYR1, S100A1, S100A11, S100A4, S100B, S100Z, S1PR2, S1PR4, S1PR5, SAMD3, SAP30, SCART1, SCD5, SCUBE3, SDF2, SDHAF1, SELENOP, SEMA4A, SEMA7A, SEPHS2, SEPTIN4, SERPINB6, SERPINH1, SERPINI1, SESN2, SET, SFT2D3, SGCB, SGCE, SGMS2, SH2D1A, SH3BGRL3, SHISA4, SIAH2, SIGLEC10, SIGLEC9, SIK3, SIPA1, SIRAL1, SIT1, SKA2, SKAP2, SLAIN1, SLAMF6, SLAMF7, SLAMF8, SLC10A3, SLC14A1, SLC16A13, SLC16A3, SLC1A5, SLC23A3, SLC24A4, SLC25A20, SLC25A29, SLC25A4, SLC25A42, SLC27A2, SLC29A3, SLC29A4, SLC2A14, SLC2A6, SLC2A8, SLC35G2, SLC45A4, SLC49A4, SLC4A10, SLC4A4, SLC66A1, SLC66A2, SLC71A2, SLF1, SLFN12, SMAD1, SMAGP, SMAP2, SMARCD2, SMIM12, SMIM24, SMIM3, SMIM35, SMIM43, SMKR1, SMOX, SNAPIN, SNF8, SNTA1, SNTB1, SNTB2, SNX10, SNX11, SNX24, SNX3, SOCS1, SOX13, SPATA7, SPATS2L, SPHK1, SPPL3, SPRED1, SPRING1, SPRY2, SPRYD7, SPSB1, SPTSSA, SRD5A3, SRM, SRSF9, SRXN1, SSBP4, ST20-MTHFS, ST3GAL5, ST6GALNAC2, STARD3NL, STIP1, STK17A, STK24, STK39, STK40, STOM, STRN4, STUB1, STX11, STX2, STX3, SUCNR1, SUPT4H1, SUSD1, SYCP2, SYCP3, SYNGR3, SYNM, TAF10, TAF12, TAF5L, TAGLN3, TATDN2, TBC1D10B, TBC1D3B, TBPL1, TBX20, TBX21, TCAP, TCEA2, TCEANC, TESC, TFEB, TFR2, TGFB1, TGFBI, TGFBR1, TGFBR3L, TGFBRAP1, TGIF1, THAP11, THAP8, TIGD5, TIGIT, TIMD4, TLCD3A, TLE2, TLNRD1, TM9SF3, TMC4, TMCO1, TMEM102, TMEM127, TMEM140, TMEM171, TMEM203, TMEM237, TMEM238, TMEM250, TMEM259, TMEM273, TMEM35B, TMEM44, TMEM63C, TMEM65, TMEM70, TMEM8B, TNF, TNFRSF1A, TNFSF12, TNFSF14, TNFSF9, TNIP3, TNS4, TOGARAM2, TP53I11, TPBG, TPRG1, TPST2, TRAPPC10, TRAPPC14, TRAPPC2, TRIB3, TRIM28, TRIM3, TRIM69, TRIP10, TRMT9B, TSLP, TSPAN15, TSR3, TSTD3P, TTC16, TTI2, TTLL11, TUBB4A, TUSC2, TXN, TXNDC15, TXNL4A, UAP1L1, UBALD2, UBE2A, UBE2D1, UBE2E3, UBE2M, UBE2S, UBE2Z, UBFD1, UBTD2, UBXN10, UCK1, UCK2, UCN, ULBP2, ULBP3, URI1, USP25, USP28, UTS2, VAV3, VEGFB, VGF, VKORC1L1, VPS25, VPS54, VWA7, WASF1, WDHD1, WDR44, WDSUB1, WDTC1, WEE1, WIPI1, WNT1, WNT10B, WNT2B, WRNIP1, WSB2, WTAP, XCL2, XK, XKR6, YARS1, YBX3, YPEL1, YPEL3, YRDC, YWHAH, ZBTB22, ZBTB34, ZBTB38, ZBTB45, ZBTB7A, ZCCHC3, ZDHHC14, ZDHHC18, ZDHHC2, ZFAND6, ZFP57, ZFPM1, ZFYVE21, ZKSCAN7, ZMYND19, ZNF296, ZNF30, ZNF358, ZNF385A, ZNF385D, ZNF396, ZNF419, ZNF468, ZNF48, ZNF501, ZNF554, ZNF579, ZNF619, ZNF639, ZNF653, ZNF660, ZNF668, ZNF672, ZNF683, ZNF775, ZNF786, ZNF787, ZNF853, ZNF862, ZNF865, ZNRF2, ZSCAN29, ZSCAN9, ZSWIM5
Column: pnas.2116427118.sd08.xlsx-Sheet1-Cluster_2

Genes (541): ABHD14A, ABTB3, ACE, ACER1, ACP3, ACTN3, ADAM19, ADAP2, ADCY3, AHNAK, AHR, AHSP, AKAP11, ALAS2, ALCAM, ALPK2, ANK1, ANK3, ANKDD1A, ANKDD1B, ANKRD22, ANKS1B, ANO9, AP3M2, ARHGAP21, ARHGAP31, ARHGEF5, ARID5B, ARL4A, ARL5B, ASIC3, ASNS, ATF3, ATF7IP2, ATG2A, BACE1, BACE2, BAIAP3, BEGAIN, BEST1, BFSP2, BICDL1, BIRC3, BORCS8-MEF2B, BTG3, BTNL8, C12orf56, C19orf47, C2CD4D, C2orf15, C5, CA1, CACNA1I, CACNB2, CAMKK1, CAPG, CAPN11, CASS4, CCL20, CCR10, CCR4, CCR6, CCR8, CCR9, CCSAP, CD109, CD28, CD4, CD5, CD69, CD82, CD83, CDC42EP2, CDCA7, CDH4, CDKN1A, CDKN1B, CEACAM1, CEMIP, CEMP1, CEP15, CES4A, CGRRF1, CHDH, CHN1, CHODL, CILP2, CIMAP1B, CKAP4, CLDND1, CLIC5, CLU, CNST, CNTNAP1, COBLL1, COL5A3, COL9A2, CORO7, COTL1, CPA3, CPE, CPLX1, CPNE7, CREM, CRIP2, CRYBG1, CRYBG3, CSKMT, CSRNP1, CTLA4, CTNNAL1, CTSH, CTTNBP2NL, CXCL16, CXCR4, CYB561, CYP27A1, DAB1, DBNDD1, DDX11, DENND4A, DLGAP1, DLL3, DMTN, DNA2, DNAH8, DNAI2, DNAJB1, DUSP1, DUSP10, DUSP16, DUSP4, DUSP5, DVL1, DYNLT1, ECE1, EDARADD, EIF3CL, ELOVL4, EML4, EPAS1, EPHA4, ERI2, ETV3, EVC2, EZR, F5, FAAH2, FAM184B, FAM221B, FAM241B, FANCD2, FANK1, FASN, FBXL16, FBXL8, FBXO24, FGF9, FGFR1, FGFR2, FGFRL1, FHIP2A, FHL1, FLT4, FMO5, FOXB1, FOXP3, FRMD4B, FTH1, FXYD1, FXYD2, FXYD7, G3BP2, GABARAPL1, GADD45A, GALM, GALNT4, GARNL3, GATA3, GCNT2, GFPT2, GGT1, GLCE, GNA15, GPAT3, GPR132, GPR15, GPR183, GPR25, GPR63, GRAMD1B, H1-1, H2BC11, H2BC14, HAPLN3, HAUS3, HBA1, HBA2, HBB, HBD, HBEGF, HBG2, HBM, HECA, HERC5, HGD, HHAT, HIVEP2, HLA-DQB1, HNRNPLL, HOOK2, HPGD, HPGDS, HPSE, HSD11B1, HSPA12A, HSPA1A, HSPA1B, HSPA6, ICA1, ICOS, IFI27, IFITM10, IFT54, IGFBP4, IGSF22, IGSF6, IGSF9B, IKZF4, IL17A, IL17RE, IL1R2, IL2, IL2RA, IL4I1, IL9R, INSC, INSL6, IRF2BP2, IRF9, IRS2, ITGA1, ITGB1, JMJD7-PLA2G4B, JUN, JUNB, KCNK10, KCNK12, KCNN4, KIAA0825, KIF27, KIF5C, KLF5, KLHL15, LARGE2, LEPROTL1, LGALS3, LHFPL6, LILRB3, LMNA, LOXL1, LRIG1, LRRC3, LRRC32, LRRC37A, LRRC57, LRRC8B, LTB, LTK, LY96, LYPD3, LZTS1, MAGED4, MAMLD1, MAPK1IP1L, MAST1, MCAM, MEIOC, MEOX1, MFGE8, MGAT5, MICAL3, MMEL1, MPZL3, MRPL23, MTFP1, MTMR6, MUC1, MUC20, MUC3A, MYCBPAP, MYO16, MYT1, NAP1L2, NATD1, NBL1, NCF2, NCF4, NDC80, NECTIN3, NEFL, NFKBIA, NFKBIZ, NIBAN1, NKD1, NLGN3, NLRP6, NOD2, NPDC1, NPIPA1, NPIPA5, NPIPB4, NR3C1, NR4A1, NR4A2, NRL, NT5DC3, OGDH, OGN, OSBPL10, OSM, OTUD1, P2RX5, P2RY8, PANK1, PARD6G, PASK, PATJ, PAX8, PBX4, PBXIP1, PC, PDE1B, PDE4B, PDE4D, PDZD7, PDZD8, PELI1, PER1, PFKFB3, PGAP1, PGF, PHEX, PHLDA1, PHLDA2, PHLDB3, PHTF2, PIGA, PIGB, PIK3R1, PIK3R6, PIM3, PLEC, PLEKHA7, PLEKHN1, PLK3, PLK4, PLXNA2, PMAIP1, PMCH, PNMA5, PODXL2, PPM1H, PPP1CB, PPP1R15A, PPP1R2C, PROC, PRPH, PRSS22, PRSS3, PTGDR2, PTGER4, PTK6, RAB19, RAC3, RAMP3, RASGEF1B, RASGRP3, RASSF6, RBAK-RBAKDN, RBKS, RCAN3, RELB, RELL1, RGCC, RGPD1, RGPD2, RGS16, RHBDL1, RILPL2, RNASE4, RNASET2, RPL36A, RPL41, RYR3, S100A5, SAMD4A, SAMSN1, SAP30, SATL1, SBDS, SC5D, SCART1, SEC14L2, SEC31B, SELP, SEMA3B, SEMA3G, SEMA4C, SEMA5A, SENP3, SERF1A, SESN3, SETD7, SFXN1, SGK1, SH2B2, SH2D4A, SH3PXD2A, SH3TC1, SIK1, SIPA1L2, SLC12A5, SLC12A7, SLC18A2, SLC19A2, SLC22A5, SLC27A4, SLC2A3, SLC35F2, SLC41A2, SLC44A3, SLC45A4, SLC6A8, SLC9A7, SLC9B2, SLC9C2, SMAD3, SMCHD1, SMIM35, SNED1, SNX15, SNX9, SOCS3, SOX6, SPDEF, SPINT1, SPOCK2, SPON1, SPRED3, ST6GALNAC1, STAM, STAT1, SUMO4, SV2A, SYCE1, SYNJ2, TAMALIN, TAS2R10, TBC1D16, TBC1D4, TBC1D8B, TBCD, TCAF2, TDRD9, TENT5C, THY1, TIAM1, TIPARP, TJP2, TLDC2, TLR10, TMCC2, TMEM121, TMEM191B, TMEM217, TMEM231, TMPRSS3, TMPRSS9, TMTC2, TNFAIP3, TNFRSF25, TNFRSF4, TNFRSF8, TNFSF11, TNFSF13B, TNFSF8, TOE1, TOM1L1, TP53TG3D, TPO, TPPP, TPSAB1, TPSB2, TPSD1, TPTEP2-CSNK1E, TRAF3, TRAF3IP2, TRAF4, TRIB1, TRIM10, TRIM59, TSC22D3, TSNARE1, TSPAN18, TSPYL2, TSPYL4, TTC39C, TUBB2A, UBQLNL, ULK2, USP36, USP46, USP9Y, VASH2, WDFY4, WDR86, WDR90, WHRN, XKR9, YPEL4, YPEL5, ZBTB1, ZBTB21, ZBTB24, ZC2HC1A, ZC3H11B, ZC3H12A, ZC3H12D, ZCCHC2, ZFP36L2, ZNF257, ZNF331, ZNF440, ZNF462, ZNF512B, ZNF541, ZNF559-ZNF177, ZNF90, ZNG1F, ZSWIM1
Column: pnas.2116427118.sd08.xlsx-Sheet1-Cluster_3

Paper: PMC8673586 (part 1 of 6)
